Gene lists read by software from the paper's tables and supplementary files (Rummagene). Names were converted to human gene symbols, whatever the organism studied; row order is not kept.

Genes (12): SOCS3, MRC1, CD86, SOCS1, CD163, MS4A2, CD80, TGM2, LXN, CLEC10A, CD40, MSR1
Column: fimmu-14-1176807.nxml--Antigen
Caption: either signify all macrophages in the TME versus only those with a pro-tumorigenic/M2-like phenotype. **Table 3**  Markers investigated in the veterinary literature for canine macrophagesCD80CD86CD40CD16CD32iNOSMHC II*SOCS-3LXNCD204CD206FcϵRITGM2SOCS-1CD301CD163Arg-1MS4A2Calprotectin/MAC387IBA-1CD11/CD18

Paper: PMC10113558
